Paper: PMC11897347
Source: Rummagene, which extracts columns of genes from supplementary tables. Genes are given as human symbols even where the study used another organism, and not in the table's order.

Column: 41698_2025_838_MOESM1_ESM.pdf-32-Cohort_Number
Genes (6): F3, C6, PLEKHM1, F2, C2, DIO2

Column: 41698_2025_838_MOESM1_ESM.pdf-35-Unnamed_9
Genes (6): F3, PRB3, DIO2, C6, F2, PLEKHM1

Column: 41698_2025_838_MOESM1_ESM.pdf-96-Unnamed_9
Genes (5): PLEKHM1, C6, F3, PRB3, DIO2

Column: 41698_2025_838_MOESM1_ESM.pdf-164-AKT1
Genes (10): CCND1, CCND2, BRIP1, BRCA2, BRCA1, ALK, BRAF, BARD1, ARID1A, ATM

Column: 41698_2025_838_MOESM1_ESM.pdf-164-CCND3
Genes (10): CHEK2, ERCC1, CDKN2A, CCNE1, EGFR, FANCL, CDK4, CTNNB1, CDK12, CHEK1

Column: 41698_2025_838_MOESM1_ESM.pdf-164-FGFR2
Genes (9): MSH3, FGFR3, NF1, KRAS, MLH1, MSH6, MET, MSH2, HRAS

Column: 41698_2025_838_MOESM1_ESM.pdf-164-NRAS
Genes (10): NRG1, PIK3CA, PPP2R2A, RAD51C, PMS2, RAD51B, PALB2, RAD51D, NTRK1, PTEN

Column: 41698_2025_838_MOESM1_ESM.pdf-164-RAD54L
Genes (6): TSC1, TP53, RET, TSC2, ROS1, RB1
